Gene lists read by software from the paper's tables and supplementary files (Rummagene). Names were converted to human gene symbols, whatever the organism studied; row order is not kept.

Genes (262): AIMP1 ESM1 MMP14 PRKX SRPX2 ERAP1 ANGPTL3 CITED1 PIK3CG APLN WT1 HEY1 COL15A1 PANK2 APELA RAMP2 ENG SLC12A6 PXDN JUN EIF2AK3 HDAC7 TEK CUL7 NUS1 RNF213 ZC3H12A MEIS1 FGF18 NOX5 TIPARP NRCAM JUNB CITED2 ANGPT2 CLIC4 HOXA3 TIE1 HOXA13 SH2D2A EPHA2 ITGAV POFUT1 JAM3 ADAM8 ECM1 FLT1 WARS2 ARHGAP24 KLF5 ACVRL1 TYMP EPHB2 TNFAIP2 AAMP NRP1 CEACAM1 ATP5F1B PRKCA SAT1 ANPEP ANGPT1 WASF2 COL18A1 CIB1 PTEN FGF6 OR10J5 GJA5 HIF1A CXCR3 EPAS1 VAV3 ADAM15 GAB1 ID1 HTATIP2 CALD1 MYO1E MCAM GLUL RORA TBXT MYOCD CCDC134 EFNA1 SCG2 SYK PDCD10 TNFRSF12A UNC5B LEPR MED1 SETD2 HEY2 ACTG1 SERPINE1 ZFPM2 MMP19 MAPK14 FGF9 ATP5IF1 CEMIP2 CCM2 EPHB3 PIK3R6 ECSCR FBXW7 UBP1 GLMN SHB PTGS2 HSPG2 TSPAN12 NDNF ROBO4 CXCL17 EPGN CCL2 ANGPTL4 YWHAZ SOX17 FOXF1 TEAD2 DLL4 EGFL7 FGFR2 ZMIZ1 NAA15 PAXIP1 DAB2IP PTK2 NF1 PLCD3 FLT4 CXCL8 CASP8 COL8A1 SMO EGF FZD4 XBP1 APLNR AMOTL2 GJC1 ANGPTL6 PROK1 PTPRB MYDGF TBX4 NOS3 EPHB1 RASIP1 SHC1 HOXB3 PIK3CA IL18 FAP BSG HS6ST1 GPR15 TGFB1 ANG ZNF304 HIF3A QKI NRP2 ADRA2B HOXA7 PDGFRB HMOX1 ARHGAP22 RAPGEF3 PRKD2 FZD5 PDGFA EREG TBX1 AMOTL1 PRKD1 HAS2 TNNI3 FMNL3 AMOT CAV1 TNFSF12 MEOX2 PDCD6 TGFA KDR COL8A2 OVOL2 CALCRL HAND1 WNT7A PLXND1 ZFP36L1 NUCLEOLIN STAB2 CCN3 FN1 YAP1 ELK3 RHOB RBPJ TBX20 EPHB4 PLXDC1 RASA1 VEGFA MYH9 ITGA5 SIRT1 SEMA4A EPHA1 BCAS3 ITGA2B NRXN3 NR2E1 FZD8 MMP2 NTRK2 NOX1 ACKR3 SOX18 RAMP1 AGGF1 APOD FGF10 NINJ1 ENPEP TGFBI HAND2 TMEM100 MFGE8 RHOJ ANGPT4 THY1 SHH PDCL3 ADGRG1 COL22A1 CCN2 THSD7A PKNOX1 CYP1B1 EDN2 APOLD1 VEZF1 MYO18B GDF2 EMC10 FOXC1 ANXA2 JAG1 HOXB13 CSPG4 HEG1 PROK2 VAV2 SGPL1 NRXN1
Column: mmc2.xlsx-Sheet1-Protein_Names

Genes (264): UNC5B FN1 NRXN3 ATP5F1B TBX20 HOXA13 PDGFRB RBPJ MEOX2 RHOJ EIF2AK3 PROK2 ACTG1 TNFRSF12A PROK1 PANK2 PTK2 MYH9 CXCL8 ATP5IF1 ESM1 ANGPTL3 IL18 AIMP1 PRKX MFGE8 PDCL3 UBP1 CUL7 FZD5 PTGS2 TGFA FOXC1 ANPEP KLF5 HS6ST1 ZFP36L1 CEMIP2 EPHB3 ROBO4 ACKR3 CCM2 FGF9 SIRT1 EREG NR2E1 PRKD1 AMOT ADAM8 SMO FGF6 YWHAZ MMP19 SETD2 PLCD3 WT1 TIE1 CXCR3 TBX4 MCAM HSPG2 ZC3H12A EPHB2 FGF18 AMOTL1 FZD8 ENG DAB2IP ANG FBXW7 ANGPT2 MYO1E RASA1 SHB TGFBI HAND2 TBX1 EFNA1 HAS2 CLIC4 CEACAM1 ANGPTL4 HOXA7 APELA NOX5 MMP2 COL8A2 RHOB NDNF WARS2 DLL4 PDCD6 VAV3 VEGFA OVOL2 APLNR EDN2 ECSCR NINJ1 ZMIZ1 SOX18 HOXB13 VEZF1 HOXB3 STAB2 HOXA3 NF1 ADAM15 CIB1 CASP8 XBP1 HIF1A CCN3 NRCAM JAM3 PRKCA ERAP1 APLN RASIP1 GJA5 HEG1 PIK3R6 APOD WNT7A AAMP EPAS1 PIK3CA MED1 CALCRL APOLD1 YAP1 NRP1 PDCD10 CSPG4 ADM ANGPTL6 RAMP1 NOX1 ARHGAP24 PKNOX1 FGF10 GAB1 COL18A1 GLUL MMP14 PLXND1 SH2D2A ITGAV THY1 MAPK14 ADRA2B PTEN PXDN FGFR2 CAV1 ZFPM2 ANGPT1 ZNF304 TIPARP RNF213 SRPX2 CITED2 EGF RAMP2 AMOTL2 JUN ANGPT4 PLXDC1 PRKD2 HIF3A ID1 GLMN CALD1 SAT1 CXCL17 EPHB4 CCL2 HAND1 SHH GDF2 RORA PIK3CG TSPAN12 AGGF1 CCN2 BSG FMNL3 NUCLEOLIN SLC12A6 CCDC134 JUNB HMOX1 LEPR FAP ECM1 ITGA2B TYMP PDGFA GJC1 CITED1 NOS3 FOXF1 MYOCD ELK3 TEAD2 ARHGAP22 QKI KDR SCG2 NKX2-5 FLT4 TMEM100 TNNI3 ENPEP MYO18B RAPGEF3 ANXA2 EPHB1 ACVRL1 GPR15 SEMA4A ITGA5 NAA15 SYK HEY1 HTATIP2 COL22A1 EPGN EMC10 TBXT NRXN1 PTPRB OR10J5 SGPL1 EPHA1 HEY2 MYDGF CYP1B1 COL8A1 TGFB1 EGFL7 NUS1 FLT1 SOX17 SHC1 MEIS1 THSD7A VAV2 BCAS3 POFUT1 WASF2 NTRK2 FZD4 TNFSF12 JAG1 SERPINE1 NRP2 ADGRG1 COL15A1 HDAC7 TNFAIP2 EPHA2 PAXIP1 TEK
Column: mmc3.xlsx-Sheet1-Protein

Paper: PMC11681832
